Paper: PMC12800695
Gene lists read by software from the paper's tables and supplementary files (Rummagene). Names were converted to human gene symbols, whatever the organism studied; row order is not kept.

Column: mmc1.docx-0-Supporting_Table_S1_The_primers_for_qRT-PCR_assays
Genes (8): CISD1, HMOX1, EGR1, CDKN1B, SLC11A2, NOX4, CYBB, NOX1
